Paper: PMC3596510
Source: Rummagene, which extracts columns of genes from supplementary tables. Genes are given as human symbols even where the study used another organism, and not in the table's order.

Column: v1.xml-Table_2-Gene
Genes (7): STN1 BIRC2 FURIN RNF149 MCM6 LY6E FAP
